Paper: PMC3621009
Source: Rummagene, which extracts columns of genes from supplementary tables. Genes are given as human symbols even where the study used another organism, and not in the table's order.

Column: v1.xml-Table_1-ROI
Genes (6): C2 C3 C4A C5 C6 C7
